Paper: PMC8146359
Gene lists read by software from the paper's tables and supplementary files (Rummagene). Names were converted to human gene symbols, whatever the organism studied; row order is not kept.

Column: pharmaceutics-13-00638.nxml--Experimental_Run
Caption: **Table 2**  Variables levels and observed particle size for PIC-BZ experimental runs prepared according to Box–Behnken designCholesterol/Span Molar RatioF1F2F3F4F5F6F7F8F9F10F11F12F13F14F15F16F17
Genes (10): ATP5PF, F10, F11, F12, F2, F3, F5, F7, F8, F9
